Paper: PMC12903631
Gene lists read by software from the paper's tables and supplementary files (Rummagene). Names were converted to human gene symbols, whatever the organism studied; row order is not kept.

Column: 40104_2026_1356_MOESM1_ESM.docx-2-Gene_pig
Genes (18): ARG1, CAT, CD86, GAPDH, HAMP, HMOX1, IFNG, IL10, IL4, IL6, KEAP1, MRC1, MYD88, NOS2, RELA, SOD1, TLR4, TNF
